Source: Rummagene, which extracts columns of genes from supplementary tables. Genes are given as human symbols even where the study used another organism, and not in the table's order.

Genes (69): ADM AGRN AHSG AMY1A AMY2A AMY2B ATP5F1A AZGP1 B2M CALCA CD27 CD93 CDH16 CDH5 CHGA CHMP4A CLMP DCBLD2 FBN1 FGL1 FUCA1 FUCA2 GALNS GGT6 GNB3 GNS GOLIM4 GP1BA GPI GSN GSTM3 HLA-A IFI30 IGFBP5 IL17B KLK4 KREMEN1 LACTB2 LAYN LOXL1 LRG1 LSAMP MAN2A1 MEP1A MIF MYO1C NAGLU NCAM1 NRG3 ORM1 ORM2 PA2G4 PEBP4 PI16 RPL12 SCGB1A1 SCN3B SCNN1G SERPINE2 SNX5 SORCS1 SPP1 SPP2 SPTAN1 TRIL ULK3 VAV3 VCAM1 VCL
Column: fpsyt-13-780747.nxml--Unnamed_2
Caption: were 77 DEPs (56 upregulated and 21 downregulated) between the ASD and TD groups (**Table 2**)  List of differentially expressed proteinsOPNIL17BTRILIGKV1-27IGKV1-6IGKV1D-33IGLV1-40IGLV2-23IGLV3-1IGKV1D-16CD93HLA-AIFI30VCAM1NCAM1ALCAM1VAV3CDH16CDH5MIFORM1ORM2AZGP1AHSGLRG1GP1BAAGRNSCNN1GADMB2MGSNCALCACHGACHMP4ACLMPDCBLD2FBNFGL1SERPINE2GNB3IGFBP5KREMEN1KLK4LAYNLSAMPLOXL1MEP1AGNSGALNSPI16PEBP4SPP2SCN3BSNX5SCGB1A1SORCS1CD27NRG3VCLGSTM3GGT6AMY1AAMY2BMAN2A1NAGLUATP5F1ALACTB2GPIGOLIM4AMY2AFUCA2PA2G4ULK3SPTAN1FUCA1MYO1CRPL12

Paper: PMC9124902
